Paper: PMC8309423
Gene lists read by software from the paper's tables and supplementary files (Rummagene). Names were converted to human gene symbols, whatever the organism studied; row order is not kept.

Column: scd.2021.0079.nxml--Symbol
Caption: those genes with an FDR <0.05, located on autosomal chromosomes 12, 14, or 17 (**Table 1**)  Significantly Increased Genes Located on Trisomy Chromosomes in BG01(v) LineKRASSOCS2DYRK2RFC5PSMD9POLE2GPHNALKBH1DYNC1H1USP22RNMTL1PAFAH1B1RPA1NF1TIAF1PSMD11COL1A1RAD51CSOX9SEP9EXOC7ARHGDIA
Genes (21): PSMD11, EXOC7, SOX9, MRM3, ALKBH1, KRAS, NF1, SOCS2, POLE2, DYRK2, DYNC1H1, RPA1, PAFAH1B1, RFC5, MYO18A, GPHN, COL1A1, PSMD9, RAD51C, ARHGDIA, USP22
